Paper: PMC8232766
Source: Rummagene, which extracts columns of genes from supplementary tables. Genes are given as human symbols even where the study used another organism, and not in the table's order.

Column: molecules-26-03652.nxml--Target_Name
Caption: The results of PharmMapper analysis (**Table 6**)  Potential protein targets identified by PharmMapper for germacrene B, germacrone, curzerene, (−)-viridiflorol, and (+)- and (−)-spathulenolAKR1C2JNK3JNK1NR1A2Steroid sulfataseKIF11Apo A-IICFBIntegrin α-LBMP2MAPKAPK2CA2VEGFR2Caspase-7ProthrombinPIM1
Genes (9): BMP2 THRB CFB PIM1 KIF11 MAPK8 MAPKAPK2 AKR1C2 MAPK10

Column: molecules-26-03652.nxml--Target_Name_1
Genes (11): MAPK8 KDR MAPKAPK2 MAPK10 CFB THRB AKR1C2 PIM1 KIF11 BMP2 CA2
